Gene lists read by software from the paper's tables and supplementary files (Rummagene). Names were converted to human gene symbols, whatever the organism studied; row order is not kept.

Genes (22): TUBB3, TUBA3E, KATNB1, KATNA1, KATNBL1, HACE1, TUBB, TUBB1, CLIP2, TUBB6, KATNAL1, TUBB8, TUBA1C, TUBA1A, TUBA4A, TUBB4A, TUBA1B, TUBB4B, AURKA, SEC16A, TUBB2A, TUBA3C
Column: 10.1074_M115.056465_mcp.M115.056465-2.xlsx-A1_Mitotic_Interactors-Protein
Caption: Supplemental Data

Genes (29): TUBB3, UBAP2L, DIAPH3, CDK16, TUBA4B, PCM1, TUBB, KATNBL1, KATNAL1, SPEF2, TUBB4A, KATNB1, TUBB6, TUBA3E, TUBB1, TUBA3C, KATNA1, CDK1, CDK18, TUBB8, TUBB4B, PLK2, TUBA1A, TUBA1B, CDK2, TUBA1C, TUBA4A, TUBB2A, IQGAP1
Column: 10.1074_M115.056465_mcp.M115.056465-2.xlsx-AL1_Mitotic_Interactors-Protein
Caption: Supplemental Data

Genes (51): IQGAP1, KATNA1, TUBB2A, TUBB4B, TUBB, TUBB1, CDK2, LMNB1, KIF26B, PCM1, IQGAP3, MACF1, CDK1, MAD2L1, TUBB3, SPAG5, BRCA2, ASPM, TUBA3E, TUBA1C, KIF14, CCAR2, RANBP2, DYNC1H1, CDK5RAP2, KATNAL2, NCAPD2, TUBB6, DIAPH3, TUBA1B, TUBA4A, CHORDC1, TUBA3C, MTCL1, DCTN1, LMNA, TUBB4A, CEP295, TUBA1A, ANAPC1, CEP97, KNL1, CDK16, TUBAL3, HAUS6, ANAPC5, SEC16A, TUBB8, NUMA1, KIF11, WDR62
Column: 10.1074_M115.056465_mcp.M115.056465-2.xlsx-AL2_Mitotic_Interactors-Protein
Caption: Supplemental Data

Genes (34): WDR62, DYNC1H1, CEP170, TUBA1C, TUBB4B, TUBB3, TUBA3C, KNL1, TUBB8, TUBA3E, KATNBL1, TUBGCP6, TUBB1, LMNB1, KATNA1, KIFC3, TUBB2A, KATNB1, SEC16A, TUBA4A, TUBA1B, TUBB6, MPHOSPH9, ASPM, NEK3, TUBB4A, NUDC, TUBA8, KATNAL1, PCM1, TUBB, NUMA1, TUBA1A, MACF1
Column: 10.1074_M115.056465_mcp.M115.056465-2.xlsx-B1_Mitotic_Interactors-Protein
Caption: Supplemental Data

Genes (18): TUBB3, MACF1, TUBB, CDKL1, KATNAL1, TUBB4A, TUBB2A, WDR62, TUBA3C, KATNA1, TUBB6, TUBB4B, TUBA1A, KATNBL1, TUBB8, KATNB1, TUBA1C, TUBA4A
Column: 10.1074_M115.056465_mcp.M115.056465-2.xlsx-BL1_Mitotic_Interactors-Protein
Caption: Supplemental Data

Paper: PMC4858946
